Paper: PMC10788426
Source: Rummagene, which extracts columns of genes from supplementary tables. Genes are given as human symbols even where the study used another organism, and not in the table's order.

Column: mmc2.pdf-6-Gene
Genes (37): SLC46A2, MMP8, CD24, ZBTB16, CEACAM8, HLA-DMB, LCN2, FCER1A, GGH, PRTN3, IL1RAP, IL1R2, ANLN, TLR7, LDHA, MPO, NUSAP1, ARL4A, MAP3K7CL, RETN, H1-2, GPI, ADAMTS3, CTSL, FCGR2B, NFE2, CEACAM6, CDKN3, MERTK, PRC1, BLM, DDIT4, OLFM4, SLC51A, MAFF, CEP55, MTMR11

Column: mmc2.pdf-6-Gene_1
Genes (37): SUCNR1, ARG1, TAGAP, TBC1D4, CENPW, COL17A1, PRG2, IFIT1, LTF, CTSG, TOP2A, BEX1, HLA-DPA1, FGFBP2, TCEAL9, ETS2, TGFBI, ORM1, SLCO4A1, ZNF600, CEACAM1, NDUFA1, CX3CR1, CR1L, HSP90AA1, IFI44L, PARP8, KIF14, PNPLA6, UHRF1, DAAM2, RPS6KA5, MS4A4A, OLAH, NELL2, HGF, TUBG1

Column: mmc2.pdf-6-Gene_2
Genes (37): ASPM, CACNA2D3, NARF, GNA15, NKG7, UPP1, LY9, CD3E, NR3C2, KCNE1, KLRF1, ROMO1, ELANE, TSPAN13, LRG1, CFD, GADD45A, CTSO, CEBPE, CD86, NUF2, RASGRP1, RTN1, RIGI, CCL5, CCNE2, THBS1, CLEC4D, TSPO, CEACAM21, HIPK2, IFIT5, DDAH2, PTX3, HCAR3, NR1D2, PADI4

Column: mmc2.pdf-7-Gene
Genes (21): AIM2, CTSS, CD5, ADGRE3, BPI, B4GALT4, CST3, CKS2, IFTAP, APH1A, CFD, DHRS7B, CTSG, CD24, CCR2, CEP55, CD163, CLEC10A, DEFA4, CX3CR1, EIF5A

Column: mmc2.pdf-7-Gene_1
Genes (20): HIF1A, KCNJ2, MAFF, LY86, OCLN, IKZF2, H3C10, PSMA6, PAM, POLD3, NDUFV2, MKI67, MT1G, PER1, G0S2, RCBTB2, IFI27, RAB40B, GSTM1, CXCL8
